Paper: PMC3914113
Gene lists read by software from the paper's tables and supplementary files (Rummagene). Names were converted to human gene symbols, whatever the organism studied; row order is not kept.

Column: e-70-00o91.pdf-0-Unnamed_0
Genes (8): C2, C3, C4A, C5, C6, C7, C9, HMX1
